Gene lists read by software from the paper's tables and supplementary files (Rummagene). Names were converted to human gene symbols, whatever the organism studied; row order is not kept.

Genes (1239): AARS2 ABCB1 ABCB6 ABCB8 ABCC5 ABCD1 ABCG2 ABTB1 ACAD8 ACAD9 ACAP3 ACLY ACO2 ACP2 ACSF2 ACTN1 ACTN4 ADAMTS5 ADAMTSL4 ADARB2 ADCK2 ADCY6 ADGRG1 ADGRL1 ADK ADSL AEN AFF4 AGRN AHNAK2 AIFM2 AK2 AKAP10 AKAP13 AKAP5 AKT2 ALDH3B1 ALG2 ALKBH4 ALS2CL ANAPC11 ANAPC2 ANKRD13B ANKRD13C ANKRD13D ANKRD27 ANKRD28 ANKRD52 ANKRD9 ANKZF1 ANP32A AP1G1 AP1G2 AP1S2 AP2M1 AP3D1 APIP APLP2 APMAP APP APPBP2 APTX AQP3 ARAP1 ARAP3 ARF3 ARFRP1 ARHGAP11B ARHGAP23 ARHGAP27 ARHGAP39 ARHGAP5 ARHGEF1 ARHGEF12 ARID1A ARL2BP ARRDC2 ASAP3 ASCC3 ASPH ASPSCR1 ATAD3B ATG16L1 ATG4D ATL3 ATN1 ATOH8 ATOSA ATP5F1E ATP6V1A ATP6V1G1 ATRN ATXN1L ATXN2L AURKA AVPI1 B4GALT2 B4GALT7 BAG1 BAG4 BAHCC1 BCL3 BCL6 BCL7B BLOC1S6 BLTP2 BMP1 BMS1 BOD1L1 BORCS6 BRD1 BRD4 BRWD3 BSDC1 BTBD7 BTG1 BUB1 BZW2 C19orf47 C1QTNF6 C2CD2 C3 C4BPA C4BPB C4orf33 C5orf24 C6orf62 CABIN1 CACNB2 CALM3 CALML4 CALR CAMSAP1 CANT1 CAPN15 CAPNS1 CAPRIN2 CARM1 CASP9 CBLN3 CBX3 CCDC17 CCDC57 CCDC61 CCDC97 CCN5 CCNB1 CCNF CCNT1 CCS CCT4 CCT5 CCT6A CD109 CD2BP2 CD320 CD44 CD46 CD59 CD70 CDC25B CDC27 CDC34 CDCA4 CDH10 CDK12 CDK16 CDK2 CDK5RAP2 CDKAL1 CDKN2B CDR2L CDT1 CELF1 CELSR1 CELSR2 CEMIP2 CENPF CENPU CEP20 CEP250 CEP295 CEP43 CEP68 CEP72 CEP83 CERK CES3 CFD CHAF1A CHD2 CHD3 CHD4 CHMP7 CHPF CHRND CHTF8 CIRBP CKB CLCF1 CLIP1 CLMB CLSTN3 CLTB CNDP2 CNIH1 CNOT6 CNP CNTRL COG4 COIL COL4A1 COL9A3 COLGALT1 COPB1 COPG1 COPS2 COQ4 CORO1C COX5A CPA4 CPSF7 CRBN CRIP1 CRTC1 CRTC2 CSE1L CSMD1 CSTB CSTF1 CSTF2T CTNNB1 CTSA CTSD CTSF CTSL CTSZ CTTN CTU2 CTXN1 CUEDC2 CUL4A CUX1 CWC25 CXCR4 CXXC1 CYB561 CYB5R3 CYP1B1 CYP26B1 CYTH1 CYTH3 D2HGDH DAGLB DBN1 DBNL DBR1 DCAF8 DCPS DCST2 DCTD DCUN1D4 DDB1 DDIT4 DDR2 DDX41 DDX42 DDX55 DEGS1 DENND2B DENND3 DEPDC5 DESI2 DHCR24 DHRS12 DHRS3 DHTKD1 DHX15 DHX33 DHX38 DIAPH1 DLX2 DLX4 DMBX1 DMWD DMXL2 DNAAF3 DNAH14 DNAJB11 DNAJB4 DNAJC17 DNHD1 DOK1 DOT1L DPH5 DPH7 DPP9 DRC4 DSN1 DSTN DUS3L DUSP11 DUSP16 DYNLL1 DYRK2 E2F1 EBNA1BP2 ECH1 ECI1 EDC3 EEF1D EEF2 EEF2K EFEMP1 EGFR EHBP1L1 EHD2 EHMT2 EID1 EIF3B EIF3D EIF4A3 EIF4B EIF5B ELAVL2 ELF2 ELK1 ELOVL6 ELP1 EMC4 EMD EML2 ENO1 ENO3 ENSA ENTPD4 ENTR1 EP300 EPAS1 EPB41 EPOP EPS15L1 ERF ERP29 ESRP2 ESRRA ETHE1 ETS2 EVL EXOC2 EXOC3 EXOC7 EXOSC10 EXOSC2 EXOSC6 EYA4 EZH2 FADD FAM110B FAM199X FAM20B FAM219A FAM89B FAM91A1 FANCE FARSB FBLN1 FBN1 FBRSL1 FBXO30 FBXO31 FCHSD1 FDX2 FER FGFR4 FHIP2B FHL1 FKBP2 FKRP FLNB FLVCR1 FMNL1 FNBP1L FOCAD FOSL2 FOXRED2 FRAT1 FRAT2 FRMD6 FSTL3 FYRD1 FZD3 GAA GABBR1 GABPA GABRE GALNS GALNT6 GALT GBA2 GEMIN4 GGH GHDC GIGYF1 GLCCI1 GLS GLYCTK GMEB1 GNB2 GNPAT GNPDA1 GOLGA7 GOLGB1 GOPC GPC1 GPI GPR107 GPR157 GPRC5A GPS1 GPX1 GRAMD1B GRAMD1C GRSF1 GRWD1 GSE1 GSK3A GTF2IRD1 GTPBP2 GTPBP3 GZF1 H2AC8 H2AZ1 H3C4 H4C4 HACD3 HAGH HAX1 HBP1 HCN3 HDAC5 HDAC6 HDAC7 HEATR5A HECTD1 HERPUD1 HES2 HEXA HEXD HEXIM2 HFE HGS HINFP HIPK1 HIVEP2 HLA-A HLA-E HMGA1 HMGCS1 HNRNPA0 HNRNPU HPS6 HS2ST1 HSD3B7 HSPA5 HSPA8 HSPG2 HSPH1 IARS1 ICAM5 IDH3A IER3 IER5 IFI30 IFNAR2 IFT172 IGF2BP1 IGF2R IKBKE ILKAP IMPDH2 INO80 INPP5J INPP5K INPPL1 INTS11 INTS3 INTS5 IPO13 IQCE IRS2 ITGB1 ITM2B ITPA ITPR3 ITPRIPL2 JADE2 JADE3 JAG2 JARID2 JKAMP JMJD1C JMY JUN JUNB KAT6B KAT8 KCMF1 KCNAB2 KCTD3 KDELR1 KDM4B KDM5B KHNYN KIAA0319L KIF14 KIF2C KIFAP3 KIFC3 KITLG KLHL21 KLHL36 KMT2A KMT5C KNSTRN KPNA2 KPNA5 KRI1 LAMA1 LAMB1 LAMC1 LAMTOR1 LARP4 LAS1L LASP1 LDB1 LEMD2 LENG8 LGALS3BP LIG1 LIMD1 LIN52 LMNA LMO7 LNPEP LOXL2 LPAR5 LPCAT1 LPIN1 LPIN3 LPP LRCH3 LRP1 LRP5 LRRC37A2 LRRC41 LRRC8D LRRK1 LSS LTAP1 LTN1 LUC7L LY6K LZTR1 MADD MAFA MAGI1 MAMLD1 MANBAL MANF MAP1S MAP3K10 MAPK3 MAPK8IP3 MAPK9 MARK3 MAST2 MAST3 MBD3 MBP MBTPS2 MCM2 MCM7 MCM8 MCMBP MCRS1 MECP2 MED13L MED20 MEIS2 MELK MEN1 MEST METTL8 MFN2 MGAT1 MIMS2 MINK1 MKI67 MLEC MLLT1 MMAB MME MMP15 MMS22L MNT MON1B MORC2 MOSPD3 MOV10 MRAS MRM1 MRPL10 MRPL37 MRPL4 MRPL41 MRPL49 MRPL58 MRPS21 MRPS24 MRPS33 MRPS34 MRTFA MRTO4 MSL2 MSN MST1R MSX1 MTA2 MTCH1 MTCL2 MTFR1 MTG1 MTHFD1L MTMR2 MTRR MTSS2 MVK MXD3 MYC MYH9 MYO18A MYO9B MYOF N4BP1 N4BP2L2 NAA38 NACC1 NAF1 NAGLU NBPF15 NCAPD2 NCKAP5L NCOA3 NCOR2 NDE1 NDFIP1 NDOR1 NDUFA10 NDUFAF1 NDUFAF8 NDUFB9 NDUFS6 NEK9 NELFB NES NF1 NFAT5 NFATC2IP NFIA NFIC NHERF1 NHLRC3 NIBAN2 NIN NINL NIP7 NME6 NMRAL1 NMT1 NOG NOL6 NOLC1 NOP53 NOP9 NPC1 NPDC1 NPEPPS NPR1 NR2C1 NSD1 NSMF NT5DC3 NUCB1 NUCLEOLIN NUDT9 NUFIP2 NUMA1 NUP155 NVL NYAP2 OBSCN OBSL1 OCIAD1 OGDH OGFR OLFML2A OSBPL5 OSGIN2 OTUD5 OTULIN P3H1 P4HB PABIR2 PAFAH1B1 PAK2 PAPLN PAQR4 PAQR6 PARP1 PARVB PATL1 PBX2 PBXIP1 PCED1A PCGF3 PCID2 PCNP PCNX1 PCNX3 PCYOX1 PCYT2 PDCD7 PDE10A PDE3A PDE3B PDE7A PDGFA PDPR PER1 PERP PFKL PFKM PGK1 PGM2L1 PGRMC2 PHACTR4 PHAF1 PHAX PHC3 PHF1 PHF13 PHF14 PHF19 PHF21A PHF23 PHGDH PHIP PHKB PHRF1 PHTF1 PHTF2 PIDD1 PIEZO2 PIF1 PIGT PIK3C2A PIKFYVE PIM2 PIP5K1A PKMYT1 PKN1 PKN2 PKNOX1 PLAGL2 PLAUR PLD6 PLEC PLEKHF2 PLEKHM1 PLEKHN1 PLP2 PLXNA1 PLXND1 PNPO PODXL POFUT1 POGZ POLD3 POLDIP3 POLR2A POLR3GL POM121C POU6F1 PPARD PPP1R15B PPP1R16A PPP1R26 PPP1R3C PPP1R9B PQBP1 PRDX1 PRDX4 PRICKLE4 PRMT2IP PROSER1 PRPF3 PRPF40A PRR7 PRRC2B PRRT1 PRUNE1 PSMA7 PSMC3IP PSMD14 PSMD8 PSME3 PTBP1 PTCD3 PTGFRN PTK6 PTMA PTOV1 PTP4A2 PTPDC1 PTPN18 PTPRK PURA PURB PUS7L QTRT2 RAB11FIP3 RAB1B RAB23 RAB26 RAB34 RABEP2 RAD52 RAD9A RANBP17 RAP1GAP RASA2 RASA3 RASSF1 RASSF7 RAVER2 RBBP7 RBBP9 RBL1 RBM10 RBM15B RBM22 RBM23 RBM6 RC3H1 RCC1 RECQL4 RELA REPIN1 RERE RFC3 RFWD3 RGL3 RHBDF2 RHOB RHOG RHOV RHPN1 RHPN2 RIF1 RING1 RMC1 RNF19A RNF20 RNF207 RNF213 RNF217 RNF24 RNF31 RNF44 RNGTT RNH1 RNPEPL1 RNPS1 ROR2 RPGR RPIA RPL15 RPL17 RPL28 RPL32 RPL35 RPL35A RPL36 RPL37 RPL8 RPRD2 RPS11 RPS19 RPS29 RPS4X RPTOR RPUSD1 RREB1 RRN3 RRP9 RTF1 RTN4RL2 RUNX3 RUSF1 RXRA RYK S100P S1PR5 SACK1H SACM1L SAFB2 SAP30BP SARM1 SASH1 SATB2 SCAF11 SCAMP3 SCAND1 SCD SCYL1 SDC4 SDCBP SDR39U1 SEC61A1 SEPHS2 SERBP1 SERPINH1 SERTAD1 SESN2 SESN3 SETD6 SETD7 SF3A2 SF3A3 SFMBT2 SGCE SH3PXD2A SH3PXD2B SH3RF1 SH3RF2 SHC1 SIK3 SIN3B SKI SKIC2 SLBP SLC11A2 SLC22A5 SLC25A28 SLC25A3 SLC25A32 SLC25A39 SLC25A5 SLC26A2 SLC26A6 SLC2A3 SLC2A4RG SLC30A9 SLC31A2 SLC35A3 SLC35B2 SLC35B3 SLC35C1 SLC35E2B SLC39A10 SLC39A13 SLC39A7 SLC3A2 SLC41A1 SLC43A3 SLC46A1 SLC4A2 SLC6A9 SLC71A1 SLC7A1 SLC7A11 SLC9A8 SMAD6 SMARCA4 SMARCB1 SMCHD1 SMCR8 SMG5 SMIM7 SMURF1 SMYD4 SNAPC4 SNAPC5 SNRNP70 SOCS6 SOHLH2 SORBS2 SORCS2 SP1 SPACA6 SPATA20 SPATA33 SPDL1 SPG11 SPIRE2 SPOCK1 SPTLC1 SRCAP SRD5A1 SRGAP1 SRRD SRSF10 SRSF6 SRSF8 SS18L1 SSH1 STARD4 STAU1 STC2 STEAP4 STK25 STK38 STMN1 STRBP STXBP1 STXBP3 SUGP2 SUN2 SUOX SYAP1 SYCP2 SYNGAP1 SYNJ2 SYS1 TADA3 TAF1C TAF8 TAOK3 TARBP2 TARS2 TBC1D8 TBC1D9B TBCEL TBX3 TCF20 TCIM TCOF1 TCP1 TDP1 TEAD1 TENM2 TENT2 TENT4B TEPSIN TERF2IP TFCP2 TGFBR1 TGOLN2 THAP4 TIA1 TIAM2 TIMM10B TIMM13 TIMM17B TJAP1 TLE2 TLE3 TLE5 TLL1 TLN1 TM4SF1 TM9SF4 TMC6 TMED9 TMEM101 TMEM132A TMEM175 TMEM208 TMEM214 TMEM238 TMEM248 TMEM33 TMEM41B TMEM67 TMEM91 TMOD1 TMSB4X TMTC3 TMUB1 TMX3 TNFAIP1 TNFRSF25 TNFSF9 TNNI3 TNRC18 TNRC6A TNS2 TNS3 TOMM40 TP53BP1 TPCN1 TPD52 TPD52L2 TPI1 TPM2 TRA2B TRABD TRAF6 TRAPPC10 TRAPPC13 TRIAP1 TRIM11 TRIM14 TRIM27 TRIM29 TRIM35 TRIM44 TRIML2 TRIP11 TRIP6 TRMU TRNAU1AP TROAP TRRAP TSHZ2 TSN TSPAN17 TSPAN6 TSPO TTBK1 TTPAL TUBB6 TUBGCP2 TUG1 TXLNA TXLNG TXNDC11 UBAP2 UBB UBE2C UBE2D3 UBE2E1 UBE2G2 UBE2H UBE2Z UBL5 UBXN1 UBXN11 UGCG UNKL UQCC5 UQCRB URGCP USF1 USP13 USP14 USP43 UXT VCL VEGFB VPS18 VPS39 VPS72 WBP11 WDR24 WDR4 WDR45 WDR6 WDR91 WDTC1 WHRN WNT6 WRN WWP2 XPO7 XRCC3 XYLT2 YIPF6 YJU2 YJU2B YTHDC2 YWHAQ ZBTB1 ZBTB22 ZBTB25 ZBTB34 ZBTB4 ZBTB44 ZBTB5 ZBTB6 ZC3H13 ZC3H15 ZDHHC5 ZDHHC6 ZDHHC7 ZFAND5 ZFTA ZFYVE19 ZFYVE27 ZHX3 ZNF10 ZNF100 ZNF207 ZNF227 ZNF282 ZNF318 ZNF324B ZNF358 ZNF384 ZNF440 ZNF444 ZNF446 ZNF500 ZNF544 ZNF548 ZNF565 ZNF579 ZNF580 ZNF622 ZNF638 ZNF691 ZNF696 ZNF70 ZNF700 ZNF707 ZNF76 ZNF768 ZNF782 ZNF783 ZNF791 ZNF831 ZNF891 ZNFX1 ZNG1A ZRANB2 ZSCAN9 ZSWIM5 ZXDC
Column: pnas.1722333115.sd01.xlsx-groups-Unnamed_0

Genes (601): AARS1 ABCA2 ABCA7 ABCC1 ABCF1 ABCF3 ACADVL ACIN1 ACTB ADAM15 ADARB1 ADPGK AGAP3 AIMP1 AKAP9 AKT1 AKT1S1 AMPD2 ANAPC5 ANO6 AP1B1 APBB3 ARFGAP1 ARFGAP2 ARFGEF2 ARGLU1 ARHGAP21 ARHGAP26 ARIH2 ASAP1 ATL2 ATP13A1 ATP1A1 ATP2A2 ATP5F1A ATP5MC2 ATP5MC3 ATP5PO ATP6V0B ATRAID B2M B4GALNT4 BABAM1 BACE2 BACH1 BCCIP BLTP1 BOD1 BORCS8 BRD2 BRD9 BSG BTAF1 BTBD3 BTN3A1 BUD31 C1QBP C1RL CAD CANX CAPRIN1 CARS1 CBS CBX6 CCND1 CCNDBP1 CCNL2 CCT3 CCT7 CD55 CD63 CDC20 CDC37 CDC42BPB CDK10 CDK5RAP3 CDK9 CENPT CEP350 CHD1 CHD7 CHD8 CHD9 CHTF18 CHTOP CLCN7 CLU COA4 COL12A1 COL1A1 COPB2 COX4I1 CPNE7 CPNE8 CPS1 CPSF1 CPSF6 CREBZF CSNK1D CSNK1E CTAG2 CTBP1 CTNNA1 CUL9 CYBA CYC1 DAP3 DCAF15 DCP2 DCTN1 DDX11 DDX17 DDX39A DDX39B DDX3X DDX46 DDX5 DDX54 DDX56 DENND4B DENR DERL1 DGCR8 DGKE DHX9 DIDO1 DIO2 DNAJA1 DNAJC2 DNM2 DNTTIP2 DOCK5 DROSHA DSEL DSP DST DUSP2 DVL3 DYNC1H1 DYNC1LI2 ECEL1 ECSIT EDC4 EED EIF2S3 EIF3A EIF3L EIF3M EIF4A2 EIF4G1 EIF5 ELOVL5 EML4 ENO1 ENOSF1 EPHB4 EPS8L2 ERCC5 ERGIC3 ESPL1 EVPL FAM193B FAM3A FAM43A FAM76B FANCA FASN FASTK FBXO41 FBXO46 FGFR3 FKBP10 FKBP3 FLII FLNA FLOT1 FNBP4 FNIP1 FOXK2 FOXM1 FPGS FSCN1 FTH1 FUBP1 FUS FYN FZD4 GALNT2 GANAB GAPDH GART GCN1 GDI1 GDI2 GFUS GGA1 GHITM GIPC1 GLB1 GMNN GNAL GNAS GOLGA8A GOLGA8B GOLM1 GPAA1 GRINA GTF2A2 GTF3C2 GTPBP1 H2AX HACL2 HAUS5 HDGF HDLBP HELLS HES4 HEXB HEXIM1 HLA-C HM13 HMG20B HMGB2 HNRNPA2B1 HNRNPAB HNRNPD HNRNPH1 HNRNPH3 HNRNPL HNRNPM HNRNPU HOOK2 HP1BP3 HPD HPS4 HSF1 HSP90AA1 HSP90AB1 HSP90B1 HUWE1 HYOU1 IDI1 IER2 IGF1R IKBKB IL10RB ILF3 ILK IMMT IMP3 IMPA1 IMPA2 INF2 ING5 IP6K2 IPO7 IPO9 IPPK IQGAP1 IRAK1 ITGB5 ITPR2 ITPRID2 JAK1 KANSL2 KAT2A KAT6A KHDC4 KIF18B KIF23 KIFC2 KLHL17 KMT2C KNTC1 KPNB1 KRT7 LAMA5 LAPTM4B LARP1 LDHB LEO1 LETM1 LMF2 LMNB1 LMNB2 LONP1 LPAR2 LRFN4 LRRC14 LSG1 LTBP3 LUC7L2 MACF1 MACROH2A1 MAGI3 MAP3K12 MAT2A MATK MATR3 MBOAT7 MBTPS1 MCAM MDC1 MDN1 MEPCE MET METTL25B MFSD12 MGA MGST1 MLF2 MLLT10 MLST8 MORF4L2 MRI1 MRPL16 MRPL38 MSL1 MTO1 MUC1 MUS81 MVD MYO19 NACA NADK2 NAP1L4 NAPRT NAXE NBPF10 NCAPG2 NCLN NDUFB5 NDUFS3 NELFCD NFE2L1 NFIB NISCH NKTR NOC2L NONO NOP16 NOP2 NPLOC4 NR4A1 NRDC NSD2 NSRP1 NSUN2 NUP210 NUP85 OGA OGT P3H4 PABPC1 PABPC1L PABPC4 PAXBP1 PBK PCBP2 PCDH17 PDCD6 PDE8A PDHA1 PDS5A PGGHG PHB2 PHKA2 PHPT1 PIEZO1 PIK3C2B PILRB PIM3 PIP4K2B PITPNM1 PKD1 PKM PKN3 PLEKHA2 PLEKHG3 PLXNB2 PNMA1 PNN PNP PNPLA6 POLA1 POLE POLL POLR2D PPFIBP1 PPIA PPIB PPIL2 PPP1R18 PPP2R1A PPP2R2A PPP2R5D PPP5C PPRC1 PRDM15 PRKAA1 PRKDC PRMT7 PRPF19 PRPF31 PRPF38B PRR14L PRRC2A PSMC3 PSMD7 PSMG1 PSMG3 PTBP2 PTMS PTP4A1 PTPMT1 PTPRS QSOX1 QTRT1 R3HDM2 RAB5C RABGGTB RAC3 RACK1 RAI1 RANBP2 RANBP6 RANGAP1 RBBP6 RBM25 RBM39 RBM5 RETSAT REV3L RFX5 RHOT2 RICTOR RIPOR1 RMND5B RPL13A RPL3 RPL37A RPL5 RPN1 RPS13 RPS14 RPS24 RPS3 RPS8 RPS9 RRAGA RSRC2 RUSC1 S100A6 SAMD11 SAR1A SART3 SBDS SBNO2 SDC1 SDHA SEC16A SELENBP1 SEMA3B SERPINB6 SETD1A SETD1B SETX SF1 SF3B3 SFI1 SFPQ SGK1 SGSM2 SHISA4 SIK1 SKIC3 SLC12A3 SLC12A9 SLC16A3 SLC20A1 SLC25A27 SLC25A29 SLC25A36 SLC29A2 SLC37A4 SLC38A2 SLC39A1 SLC52A2 SLC5A6 SLC7A5 SLC7A6 SLCO4A1 SLTM SNRNP40 SNRPC SPEN SPG7 SPTAN1 SPTBN1 SQSTM1 SRGAP2 SRP72 SRRM2 SRRT SRSF1 SRSF11 SRSF7 SSX2IP STAT3 STAT6 STX10 STX16 STX6 SUMF2 SUN1 SYNCRIP SYNE2 SYT12 TACC3 TAF1D TARBP1 TARS1 TBK1 TCERG1 TCF7L2 TENT4A TFAP2A TFRC THOC2 THOC5 THOP1 THRAP3 TIMM50 TKT TMBIM6 TMEM120B TMEM14C TMEM165 TMEM259 TMEM87A TMSB10 TNFAIP2 TNK2 TOP2A TOPBP1 TPP1 TPR TRA2A TRAF2 TRAF4 TRAPPC9 TRIM26 TRIM28 TRIM45 TRIO TSFM TTL TUBA1C TUBB TXNRD1 TXNRD2 UAP1L1 UBL4A UBR4 UBTF UCK2 ULK1 ULK3 UQCC4 USP21 USP34 USP49 VARS1 VARS2 VEGFA VIM VPS13A VPS29 WAC WDR13 WDR90 XPO1 XPO5 YAP1 YBX3 YTHDC1 YTHDF3 YWHAG ZC3H11A ZC3H4 ZFTRAF1 ZFX ZGRF1 ZMYND11 ZNF121 ZNF266 ZNF276 ZNF300 ZNF496 ZNF598 ZNF692
Column: pnas.1722333115.sd01.xlsx-groups-Unnamed_1

Genes (1078): AAR2 AARSD1 ABCC2 ABCC3 ABHD10 ABI1 ABL2 ABT1 ACACB ACAT1 ACOX3 ACTMAP ACTR1B ACTR2 ACTR3 ADCY3 ADNP ADNP2 ADRM1 AEBP2 AGPAT1 AGPAT3 AHSA1 AIDA AKAP1 AKR1B1 ALAS1 ALDOA ALG5 ALG8 ALYREF AMFR AMH AMMECR1L AMZ2 ANAPC16 ANAPC7 ANKIB1 ANKLE2 ANKRD10 ANKRD12 ANKS6 ANP32B ANXA2 ANXA7 AP2S1 AP4B1 APEX1 APEX2 ARF1 ARFGAP3 ARHGAP35 ARHGEF2 ARHGEF7 ARID2 ARID5B ARIH1 ARPC2 ARPC3 ARPP19 ASB6 ASXL1 ATAD1 ATAD2 ATP13A3 ATP2A3 ATP5F1B ATP5MC1 ATP6V1C1 ATP6V1H ATP9B ATR ATXN10 ATXN7L2 AZIN1 B4GALT1 B4GALT3 BAG2 BAG5 BAG6 BAZ1B BAZ2A BBX BCAS2 BCLAF1 BLM BMP6 BNIP2 BRAP BRCA2 BRCC3 BRD8 BRF1 BROX BTF3 C17orf75 C5orf15 C8orf33 CACNA2D2 CACUL1 CACYBP CALM1 CALU CAMK1D CAPZA2 CAPZB CARMIL1 CASC3 CASP8AP2 CAST CBX5 CCDC14 CCDC150 CCDC25 CCDC6 CCDC66 CCDC77 CCNL1 CCSER2 CCT2 CCT8 CD151 CD276 CD81 CD83 CDC123 CDC42 CDC42EP1 CDC42EP4 CDC45 CDC6 CDCA7 CDK1 CDK18 CDK4 CDK5RAP1 CDK7 CEBPG CELSR3 CENPN CENPO CEP290 CEP57 CERS5 CES2 CES4A CHEK1 CHMP1A CHMP1B CHMP3 CHSY1 CISD2 CIT CIZ1 CLCN5 CLIC4 CLMP CLN6 CLNS1A CLPTM1L CLSTN1 CLTA CLTC CNIH4 CNOT2 CNOT3 CNPY2 COA7 COL27A1 COL4A5 COL5A1 COQ8A COX7A2L CPAP CPNE3 CPSF4 CRELD1 CRKL CRTAP CRYZL1 CSDE1 CSK CSNK2A2 CSNK2B CSTF3 CTDSPL2 CTPS1 CYB5B CYB5D1 CYB5R1 CYFIP1 CYP27B1 CYRIB DAP DAZAP1 DBI DCAF13 DCBLD1 DCBLD2 DCTN4 DDR1 DDX18 DDX23 DDX24 DDX27 DDX59 DEAF1 DENND4C DENND6A DHRS7 DHX16 DHX29 DHX32 DHX57 DHX8 DIP2B DKC1 DLX1 DMD DNAJA3 DOCK10 DONSON DPCD DPP8 DPYSL2 DUT DYM DYRK1A E2F2 E2F4 E2F7 E4F1 EBP ECE1 ECHDC1 ECHDC2 ECI2 EEF1E1 EFCAB14 EFR3A EGLN2 EIF2B1 EIF2B5 EIF3E EIF3H ELAVL1 EME1 EME2 ENTPD6 ERAP1 ERBIN ERCC6L ERLIN1 ERLIN2 ESYT1 ESYT2 EWSR1 EXOC4 EXOC8 FADS1 FADS3 FAF2 FAHD1 FAIM FAM111B FAN1 FANCL FARP1 FASTKD1 FASTKD4 FAT1 FBXL12 FBXL3 FBXO38 FBXO5 FBXO7 FBXO9 FBXW5 FCHO2 FCSK FDPS FEN1 FERMT2 FEZ2 FIGN FKBP11 FKBP8 FKBP9 FLAD1 FMR1 FNBP1 FNDC3A FNTA FOXJ3 FOXO3 FRYL FTSJ1 FUCA2 FYTTD1 G3BP1 GABARAP GABARAPL2 GADD45GIP1 GCLC GEMIN7 GET3 GFOD1 GGA3 GIGYF2 GIT1 GLI3 GLOD4 GNA13 GNAI2 GNB5 GNL2 GNL3 GNPTG GOLM2 GOLPH3 GORAB GOT2 GPAT4 GPM6B GPSM1 GRK6 GSPT1 GSTK1 GSTM3 GTF2F1 GTF2H3 GTF2I GTPBP10 GTPBP4 GTSE1 GUCD1 HARS1 HASPIN HAT1 HBS1L HCFC1 HCN2 HDAC2 HEATR6 HECTD2 HECTD4 HEG1 HERC3 HGSNAT HIBCH HIF1AN HINT1 HIP1R HJURP HLTF HMGN1 HMGN4 HMGXB3 HNRNPA3 HNRNPK HNRNPR HNRNPUL1 HOXD10 HPRT1 HSBP1L1 HSD17B10 HSDL2 HSF4 HSPA14 HSPBAP1 HSPD1 HTATIP2 IBTK ICE1 ICE2 IFRD2 IKBIP IKZF5 IL20RB ILF2 INTS1 INTS7 IP6K1 IPO5 IQCC IRF2BP2 ISCU ISG20L2 ISOC2 ITGA2 ITGA6 ITGAE IVNS1ABP JDP2 KANK1 KANK2 KAT2B KDELR2 KDM5C KEAP1 KHSRP KIF13A KIF1C KIF3B KLHDC10 KLHL2 KLHL3 KLHL9 KNOP1 KPNA4 KPNA6 KRAS KRR1 KRT8 KRTCAP2 KTN1 LAMP1 LAMTOR5 LANCL1 LAPTM4A LARS1 LATS1 LDHA LEPROT LETMD1 LGALS3 LIFR LIG3 LIX1L LLGL1 LLGL2 LONRF3 LOX LPCAT4 LRPAP1 LRRC24 LRRC59 LRRFIP1 LRWD1 LSM14B LSM7 LTBR LUC7L3 LZTS2 MAFK MAGED2 MAMDC2 MAN1B1 MAN2A2 MAN2C1 MAP2K1 MAP3K7 MAP4 MAPK12 MAPKAPK2 MARK2 MBD2 MBNL3 MBOAT1 MCF2L MCM3 MCM4 MCM5 MDFIC MDM2 MEA1 MEAF6 MED22 MESD METAP1D METAP2 MFAP3 MFSD11 MGLL MGRN1 MIA3 MICB MICOS10 MID1 MIF MINPP1 MIS12 MLH3 MLXIP MMADHC MOCOS MOGS MORC4 MPHOSPH9 MREG MRPL13 MRPL34 MRPS15 MRPS18B MRPS27 MRPS5 MRPS9 MTCL1 MTHFD2 MTIF2 MTMR3 MTUS1 MXD4 MYBBP1A MYBL2 MYCBP2 MYG1 MYH10 MYLK3 MYO1B MYO1E MYPN MYSM1 NAA16 NAA50 NAA60 NAE1 NAMPT NAP1L1 NARS1 NASP NAV1 NBN NCAPD3 NCAPG NCBP2 NCBP3 NCOA5 NCS1 NCSTN NDFIP2 NDRG3 NDUFAF2 NDUFAF6 NDUFB10 NDUFB11 NDUFB4 NDUFS5 NEDD1 NEDD8 NEK1 NEK4 NEMF NEMP1 NFKBIA NFRKB NFYB NIPA1 NIPA2 NLRX1 NMRK2 NOP58 NPM1 NPRL3 NR2F6 NRAS NRBP2 NSMAF NT5C2 NT5DC2 NUDCD2 NUMBL NUP153 NUP214 NUP54 NUP62 NUP98 NUSAP1 OCRL OFD1 ONECUT2 OPA1 ORC1 OSER1 OTUD3 OXR1 PA2G4 PACSIN3 PAIP2 PAK1 PARD3 PARK7 PARPBP PARVA PATJ PATZ1 PAXIP1 PAXX PCBP1 PCDH7 PCOLCE2 PDAP1 PDE4D PDIA3 PDIA6 PDPK1 PFKP PGAM5 PGM2 PGP PGRMC1 PHB1 PHF10 PHF12 PHLPP2 PHYKPL PIGS PIK3CD PIK3R2 PIP4K2A PISD PITPNB PITX1 PLCD3 PLK2 PLOD2 PLOD3 PLS3 PLSCR4 PMPCB POFUT3 POGK POLB POLE3 POLR1B POLR1D POLR2C POLR2H POLR2K PPA1 PPARGC1B PPIH PPIL3 PPIP5K2 PPM1H PPP1CB PPP1R12A PPP1R2 PPP1R35 PPP2CA PPP2R1B PPP4R2 PPP6R3 PRC1 PRCC PRDX2 PRDX3 PRDX5 PRDX6 PREB PRELID3B PRKAB2 PRKAR1A PRKCI PRKCSH PRKD3 PRP4K PRPF39 PRPF4 PRPF8 PSAP PSKH1 PSMA1 PSMA3 PSMA4 PSMB4 PSMB5 PSMD12 PSMD9 PSPC1 PSRC1 PSTK PTGES2 PTK2 PTPN21 PTPN23 PTPN3 PTRH2 PTTG1IP PUF60 PUM1 PUM2 PWP2 PWWP2A PXN QRICH1 QSER1 RAB11A RAB11B RAB11FIP2 RAB14 RAB1A RAB21 RAB7A RABEPK RABL6 RAC1 RAD50 RAE1 RAN RANBP1 RANBP3 RAPGEF1 RARA RARG RBAK RBBP5 RBM26 RBM3 RBM4 RBM42 RCAN1 RCC2 RCN2 RCOR3 RDX RELT RETREG3 RFC2 RHOBTB2 RIC8A RILPL1 RIMKLB RINT1 RNF169 RNF187 RNF4 RNMT RO60 ROCK2 RPE RPF1 RPL10 RPL10A RPL13 RPL23 RPL26 RPL27 RPL30 RPL31 RPL34 RPL39 RPL41 RPS12 RPS16 RPS23 RPS5 RPS6KB1 RRP1 RSF1 RSL1D1 RTCA RTL8A RTN4 RTRAF RUBCN RUFY1 RWDD1 RXRB S100A4 S100PBP SAMD1 SAMD8 SARAF SCAP SCARB1 SCML1 SCYL2 SDC3 SEC13 SEC23IP SEC31B SEC63 SECISBP2L SELENOI SENP2 SEPHS1 SERINC1 SESTD1 SF3B1 SF3B2 SF3B5 SGSH SH3GLB1 SH3GLB2 SHCBP1 SHFL SHMT2 SIKE1 SIN3A SIRT1 SIRT3 SKP1 SLC1A4 SLC1A5 SLC20A2 SLC25A11 SLC25A14 SLC25A16 SLC25A23 SLC25A26 SLC25A37 SLC25A51 SLC30A1 SLC35A4 SLC37A3 SLC38A1 SLC39A3 SLC44A1 SLC4A7 SLC50A1 SLC66A2 SLC6A6 SLC6A8 SLC7A6OS SLF1 SLF2 SLIRP SMAD2 SMARCAD1 SMARCC1 SMARCC2 SMARCD1 SMC4 SMIM12 SMOX SMYD2 SNIP1 SNRPD1 SNRPE SNRPF SNTB2 SNU13 SNX13 SNX27 SOAT1 SOD1 SOD2 SON SORBS3 SORD SPAST SPATS2 SPC24 SPG21 SPIDR SPPL2B SPR SPSB3 SPTB SRA1 SREBF1 SREK1 SRM SRPK1 SRSF2 SRSF3 SRSF5 SSB SSR1 SSR2 SSR3 SSRP1 SSU72 STARD7 STAT5A STK10 STOM STT3A STT3B STX17 STXBP2 SUB1 SULT1A1 SUPT16H SUPT20H SUPT7L SUPV3L1 SYCE2 SYDE1 SYPL1 TAB3 TACC2 TADA2A TAF2 TAF6 TAF7 TAP2 TAPBP TASOR TBC1D1 TBC1D16 TBC1D2B TBCA TBCC TEAD2 TECPR2 TELO2 TENT5A TEX15 TEX264 TFB1M TFDP1 TFG TGFBI TGS1 THAP7 THOC1 THOC6 TIAL1 TIMM22 TMED2 TMED5 TMEM11 TMEM127 TMEM131L TMEM14B TMEM170A TMEM184B TMEM186 TMEM201 TMEM209 TMEM245 TMEM39A TMEM50A TMEM65 TMEM68 TMEM9 TMEM9B TMLHE TMPO TNPO1 TOMM22 TOMM5 TOMM70 TONSL TOP3B TPBG TPD52L1 TPGS2 TPM3 TPM4 TPPP TPT1 TRABD2A TRAP1 TRIB1 TRIP10 TRIR TRIT1 TRMT10C TRMT2A TRMT44 TRPM7 TRUB2 TSEN54 TSPAN13 TSPYL2 TTC21B TTC27 TTC3 TTC38 TUBB4B TUBG1 TUBGCP3 TUBGCP4 TULP4 TUT4 TXNL1 TXNL4A TYMS TYSND1 U2AF1 U2SURP UBA2 UBAC1 UBE2I UBE2M UBE2V2 UBE2W UBTD2 UGP2 UPF3B UQCRC2 UQCRQ URM1 USF3 USH1C USP1 USP12 USP15 USP24 USP37 USP48 USP5 USP8 VAV1 VCP VDAC3 VDR VKORC1 VKORC1L1 VMA21 VPS13B VPS13C VPS26B VPS26C VPS35 WASHC4 WDR26 WDR3 WDR33 WDR36 WDR43 WDR5 WDR59 WDR62 WDR75 WDR77 WDR83OS WEE1 WIPI2 WRNIP1 WSB1 WTAP WWC2 XIAP XPNPEP3 XRCC2 XRCC6 XRN1 XXYLT1 YARS1 YME1L1 YTHDF1 YWHAB YWHAH YWHAZ YY1 ZBED4 ZBTB35 ZBTB39 ZC3H18 ZCCHC8 ZDHHC11 ZDHHC4 ZFAND1 ZFHX3 ZFP62 ZKSCAN8 ZMAT2 ZMIZ2 ZMPSTE24 ZMYM4 ZMYND19 ZNF101 ZNF12 ZNF146 ZNF180 ZNF195 ZNF200 ZNF217 ZNF274 ZNF292 ZNF37A ZNF395 ZNF445 ZNF518A ZNF623 ZNF644 ZNF746 ZNF800 ZNF830 ZSCAN12 ZSCAN30 ZSWIM8 ZWINT ZZZ3
Column: pnas.1722333115.sd01.xlsx-groups-Unnamed_2

Paper: PMC5910864
